Paper: PMC4125460
Gene lists read by software from the paper's tables and supplementary files (Rummagene). Names were converted to human gene symbols, whatever the organism studied; row order is not kept.

Column: nihms606699.nxml--Class
Caption: 123CUG strain without affecting the control 0CUG strain (Figure 2A, Supplementary Fig. 3B, Supplementary **Table 1**)  Modifiers of expanded CUG toxicitySignalingOCRLKRTAP5-7NOL9UPF1NUPL1FOX2MED12LHDAC1RAD1RBM15BCSTF2TCPFS7DIS3L2
Genes (12): CSTF2T DIS3L2 HDAC1 KRTAP5-7 MED12L NOL9 NUP58 OCRL RAD1 RBFOX2 RBM15B UPF1
